Paper: PMC11213873
Source: Rummagene, which extracts columns of genes from supplementary tables. Genes are given as human symbols even where the study used another organism, and not in the table's order.

Column: 41467_2024_49756_MOESM5_ESM.xlsx-external_sample_list-Sample_id
Genes (12): C6, PLAC8, C3, C4A, C5, SUPT20H, C12orf57, RPS5, C9, PSMA2, C7, PSMD1

Column: 41467_2024_49756_MOESM7_ESM.xlsx-Figure_2B-Cytokine
Genes (10): IL6, TREM1, VEGFA, MMP8, IL18, SFTPD, IL10, CXCL10, ICAM1, SERPINE1

Column: 41467_2024_49756_MOESM7_ESM.xlsx-Figure_3G-Unnamed_0
Genes (914): UQCRQ, DOCK5, FUS, MTPN, CSF2RA, MYL6, HSPA1A, IFITM1, FCGR2A, PAFAH1B1, PARP9, NDUFB1, TXN, PSMB9, WDR83OS, IFITM2, RTN4, RPS6, PPP1R18, UBE2B, NBPF26, DENND3, PPP4C, ARPC3, LAMTOR5, RPS19, TYMP, CSGALNACT2, CFD, FKBP5, CXCL16, ARAP1, SAT1, APLP2, FCGR3B, PSAP, PLAUR, NBN, CAPG, EIF5, RNF13, CYTH1, ELF1, MAP3K2, IL18R1, SRSF5, PPP4R2, DEK, CAST, ALPK1, ARHGAP30, CXCR4, IGSF6, PGS1, ZFP36, ECE1, SNX10, CNN2, GABARAPL2, HLA-F, TNFSF13B, DDIT3, AIF1, NCF4, MT-CO1, SLC11A1, MYD88, EFHD2, ALDOA, PHC2, LILRB2, RAB10, SHOC2, RPLP1, SNX3, SRGN, TPM3, CDC42, TMOD3, BOD1L1, SEC14L1, SERINC1, CST3, PLP2, ARHGAP26, CREBRF, PSMB1, SUMO2, CELF2, PREX1, SERPINB1, PIM3, RNF24, WDR1, CDC42SE1, SUB1, IRF1, RBM47, CEACAM3, YWHAZ, NICOL1, TYROBP, VNN2, NEDD8, POLR2A, SIRPB1, MMP25, KMT2C, JMJD1C, TMEM258, CYTH4, MIER1, ANXA5, PPP1R2, TNFSF14, RPS12, MTF1, CELF1, NPEPPS, SEC62, RAC1, SLC43A2, ALPL, RPS18, AKIRIN2, IFIT2, ARGLU1, RIOK3, GRB2, COX17, DOCK8, LDHA, CALM3, IFNGR1, UBALD2, FKBP8, ADAM8, PABPC1, UBE2L6, ASAP1, GNAI3, TPI1, ADAM17, CTSA, CSF3R, ARPC1B, ADGRE2, CD48, LYZ, ISG15, CHMP2A, TCIRG1, RPL10, PTBP3, KLF2, EEF1A1, NFKBIA, S100A6, RBCK1, GRN, LRPAP1, RBM8A, MPP1, NDUFA2, DRAP1, ITGAX, MECP2, RPL21, NABP1, NACA, RPS24, UBE2R2, CAPZA2, LTB, BID, PAK1, RAB24, TMSB4X, ATP6V1F, MCL1, MYL12A, UBE2D2, USP3, AKAP13, MT-ND3, R3HDM4, YWHAB, TAGLN2, DDX5, IFIT3, MT-ATP8, LITAF, DYNLT1, AQP9, ERICH1, ARHGEF2, SPAG9, MYH9, TSEN34, SRA1, ZNFX1, FAM177A1, COX6A1, CDC42EP3, SLC16A3, RBM39, UPP1, GLUL, CYBA, NBPF14, HINT1, S100P, CAPZA1, BCL3, HCK, HLA-C, SELL, PHF20L1, RPS7, VIM, TPM4, HNRNPU, TAGAP, MT2A, MAP3K11, OAZ1, UBXN4, RPL8, BCL6, PSMA7, RPS9, CLEC2B, SVIL, H3-3B, ARRB2, CD44, H3-3A, PTPN6, TNFRSF1B, VAMP2, H2AZ1, LGALS3, SYF2, IFI30, SH3BP2, ACSL1, MGAT1, GAPDH, COMMD6, REL, TLE3, PCBP2, PROK2, TNFRSF1A, RSRP1, DAD1, OSER1, GOLGA7, RPS27A, DYNLRB1, RXRA, WBP2, CD164, CNBP, EIF4G2, RPL38, EPSTI1, RPS29, GPCPD1, RPS14, PTK2B, SARAF, VASP, CYTIP, RAB8B, PPDPF, MYO1F, CASC3, RPS13, RSRC2, IL2RG, ACAP2, GSTO1, ARHGAP9, ACTB, TMBIM6, MIF, MT-CO2, IGF2R, CAP1, TDP2, LRRK2, GNAS, PPP1R12A, RPS26, COX7B, RAC2, UBB, SHKBP1, RAB11FIP1, PRKCB, MCEMP1, PFKFB3, OASL, FCGRT, GUK1, ARHGAP25, RNASET2, NCF1, MNDA, CARD16, SH3BGRL3, COX5B, ADAR, TRIM25, RIT1, S100A4, ATP6V0E1, IRF7, TRIM38, RPL11, UBA52, RAB5C, STAT3, CMTM2, RPS23, PLXNC1, VPS4B, ADIPOR1, SF3B1, S100A12, H2AC19, EEF1D, RPL39, ARF5, MAP1LC3B, SKAP2, RPS8, SHISA5, IQGAP1, COPE, YPEL5, DDAH2, PRELID1, PNISR, RILPL2, STEAP4, PGK1, KLF6, GABARAP, RHOG, RNASEK, RPL9, NINJ1, RPL29, RPL34, RGL4, SLC25A37, THEMIS2, EIF1, PSTPIP2, ASPH, CLEC4A, CST7, CHMP2B, DAZAP2, RNF181, LILRB3, ADGRG3, TRAPPC5, TGFB1, RAB7A, PELI1, PSME2, SUPT4H1, PPP1R15A, RACK1, FLOT1, ATG16L2, ACTR2, TMEM59, IFITM3, TAP1, B2M, E2F3, HMGB1, DBI, GRAMD1A, PTAFR, LYN, EMP3, NDUFA3, CHIC2, UQCR10, RPS3, CALM2, SRRM2, IL6R, METTL9, S100A8, ACTN1, CD163, OSBPL8, CXCL8, N4BP2L2, CD55, MOB1A, FOS, POMP, CSNK1D, XPO6, BLOC1S1, ITGB2, LST1, RPS16, C18orf32, IL1RN, NRDC, RPL6, STK17A, FPR2, MYL12B, PCBP1, ZBED11, CSF2RB, ANP32A, CKAP4, XAF1, LAMP2, USP10, MBOAT7, UBAP1, FKBP1A, PTP4A2, CD63, UBE2D3, ATP6V0D1, MYADM, VAPA, DGAT2, PTPRE, STAG2, ADGRE5, USP15, CAMKK2, COX7A2, ARPC5, IL4R, IDS, SF1, NLRC5, MXD1, C5AR1, MX2, MYO9B, ALOX5AP, HNRNPC, SP110, COX8A, PI3, TAX1BP1, PTTG1IP, RAB32, FBXL5, IFI6, MT-CYB, SP100, ENO1, PNRC1, MTHFS, CD58, TRIM22, SLC12A6, GNAI2, MT-ND5, RPL37, MAP2K3, STK17B, PRDX5, FTH1, BTG1, RGS2, TSC22D3, TKT, PSMB3, TSC22D4, RHOA, UQCRB, PAPOLA, RNF149, CASP1, PFN1, POLR2J, SMCHD1, EML4, FFAR2, COX6B1, PTMA, CCDC88B, CLEC4D, LCP1, COX4I1, RPL13, UBE2J1, PIK3AP1, PKM, GRINA, PRKAR1A, BCL2A1, PAIP2, ATP6V1B2, LCP2, PTEN, RASSF5, TALDO1, RALB, CPEB4, TRIB1, TXNIP, IFI44L, CSTB, SORL1, APOBR, DDX60L, NAPA, CHMP3, MIEN1, SLC6A6, GBP5, DNAJC3, GNG10, RPS2, KDM6B, CHD2, NDUFB3, TLR2, HCLS1, ZFP36L1, RTN3, GMFG, PFDN5, GNB2, TLN1, BTG2, TLR4, KRAS, CCNI, MLF2, TNFAIP6, RESF1, PSME1, SPPL2A, TMSB10, RANBP2, GNG2, PRR13, UBE2D1, SPI1, SQSTM1, XRN1, APOBEC3A, RAB11A, SF3B6, RAB31, HLA-A, SBNO2, PSMB8, LMNB1, IRS2, DUSP1, MCTP2, GLRX, BRD2, SAMSN1, MAP4K4, NOP10, NPC2, CTBS, DHRS7, PPP1R10, RPL12, SON, HCST, FERMT3, ACTG1, RBPJ, NFE2L2, BRI3, FCER1G, RPL27, STXBP2, ARID4B, MSRB1, LGALS1, JMJD6, STX3, AP5B1, IFI16, NUMB, PYCARD, MT-ATP6, UQCR11, WAS, HMGB2, KMT2E, TMEM140, RPL15, DPH3, DDX3X, CKLF, RAB2A, TNIP1, HPCAL1, LILRA2, PAG1, MSN, YPEL3, SCAF11, BRK1, GNG5, TMBIM4, FGR, SCAND1, TPT1, G0S2, HSP90AA1, PTPRC, ISG20, FMNL1, LAMTOR4, BNIP2, TOM1, NAMPT, KCNJ15, ETS2, SEC61B, CIMAP1B, CYB5R4, ZNF292, UBL5, DOK3, MX1, IL1R2, RARA, NDUFA1, LY6E, RASSF2, RPL30, BUD31, RPS11, CDA, HSD17B11, SIRPA, IFNAR1, STAT1, IRAK3, SERF2, ROCK1, DDX17, UBC, ATP2B1, ATG3, HLA-B, ATP6V0B, FNIP1, TNFSF10, RGS18, STX11, LILRA5, BTF3, MT-ND4L, ZFP36L2, CD37, GPX4, RBM25, RPL7A, CHURC1, WIPF1, ZEB2, CEBPB, LRRC25, CYSTM1, CDKN2D, EVI2B, MT-ND4, SRPK1, ACTR3, CYRIB, RPS3A, S100A9, S100A11, SH3BGRL, PAK2, RNF213, LRRFIP1, RPL19, NAIP, EP300, PPT1, SLC2A3, PSMD4, SLC15A4, SAMD9L, MORF4L1, MBNL1, EIF2AK2, GYG1, IFNGR2, CORO1A, SFT2D1, CTSC, STK10, ENY2, ARF1, CIRSR, NEDD9, RPL41, RPS28, B4GALT5, WAC, CFLAR, ABTB1, ITM2B, CTSS, LAPTM5, ATP6V1G1, CASP4, TMEM50A, TREM1, ABCA1, RPS15A, SLPI, JAK1, ERGIC1, ITPRIP, CALM1, CHMP5, FAU, ARPC2, PDLIM7, CLEC4E, TCF25, SSU72, SRP14, RPS21, TSPO, CXCR2, CBX3, JUNB, TNFAIP2, NRBF2, NR3C1, CNPY3, H2AC6, NCF2, SELPLG, LIMK2, HBB, ANXA3, IL17RA, CD82, RPL24, DYSF, AGTRAP, TMEM167A, RBM23, RPS25, HMGN2, LY96, TAF7, GBP1, IER2, CR1, ASAH1, MIDN, PJA2, VAMP5, RGS19, AURKAIP1, CLEC7A, CREB5, SNX6, TIMP2, RPS15, C3AR1, KPNB1, TUBA1A, SSR2, MKNK1, TNFAIP3, FNDC3B, MT-CO3, RC3H1, RAP1B, HSBP1, RPL18, CXCR1, BACH1, OSTF1, FCGR1A, CD300A, MARCKS, ADM, ATP6V0C, RPL36AL, DNAJB6, RPL28, FPR1, BAZ1A, ZDHHC19, GLIPR2, TIMP1, CFL1, COTL1, PLEK, RNF144B, CMTM6, ZYX, ARL6IP5, CAPZB, HIF1A, HNRNPA2B1, CLIC1, MT-ND2, SSH2, MOB3A, LSP1, GBP2, SLA, GCA, IFRD1, WSB1, MMP9, ZDHHC18, VMP1, APBB1IP, RNF145, RPLP2, CEBPD, STK4, TMEM154, NMI, BASP1, ARHGDIB, SERP1, NADK, HNRNPK, NIBAN1, RPL32, ANXA11, ARLN, NFKBIZ, TAPBP, ANKRD12, SOD2, CHCHD2, CCNL1, CDK5RAP2, CD53, PCNX1, MBP, PICALM, CTSD, ELF2, HERC5, LRG1, SAP18, NPL, EIF1B, GPSM3, ANXA1, OST4, YTHDC1, CD14, ROMO1, RPS27, SH3GLB1, PET100, RAP1A, SMAP2, ZFYVE16, LRP10, SDCBP, SERPINA1, PILRA, FTL, CD74, TOMM7, MT-ND1, LYST, RB1CC1, DNAJA1, CPD, SKP1, TRMT112, SF3B2, IRF2, FXYD5, PGD, IVNS1ABP, RBMS1, PRKCD, RNF130, LAMTOR1, GK, TMA7, PSMA6, PLSCR1, YME1L1, HLA-E, RPL14, EVI2A, RPL35A, GAS7

Column: 41467_2024_49756_MOESM7_ESM.xlsx-Figure_5D-Unnamed_0
Genes (14): ADGRE5, CD86, FASLG, CD70, MPZ, CRYGC, CD48, CD22, APP, ITGB2, NCAM1, CD40, PTPRC, SELPLG

Column: 41467_2024_49756_MOESM7_ESM.xlsx-Figure_S2A-cytok
Genes (11): MMP8, IL6, ICAM1, IL18, CXCL10, SERPINE1, IL10, TREM1, VEGFA, SFTPD, IFNG
